Paper: PMC6416318 (part 2 of 2)
Gene lists read by software from the paper's tables and supplementary files (Rummagene). Names were converted to human gene symbols, whatever the organism studied; row order is not kept.

Column: 41467_2019_8976_MOESM10_ESM.xlsx-skyblue-Unnamed_1
Caption: performed to detect the genes with the highest intramodular connectivity (called hubgenes; Supplementary Data **7**)  Supplementary Data 7
Genes (235): BTG1 ITM2A LRP11 NDUFA5 ERH POU3F1 GGT5 KDELR1 NEFM AKAP11 NCKAP1 TENT5B SASH1 SNX10 RASD1 IER5L F11R CAVIN1 HPS3 NEFH RBBP7 VPS4A GADD45B NKX3-1 PLD3 SEPHS2 COL4A2 TMEM141 ADAMTS9 UQCR10 NUP93 PECR AP2A1 GATA2 APEH SYNGR2 SNAI1 RAB34 ERGIC1 MXRA7 BPGM ZNF143 CSNK2A1 ZFAND1 GTF2E2 PTP4A1 NUP133 CCDC69 CMYA5 PIK3C3 HK1 RPP25 CUL4B HSPA1L YEATS2 IPCEF1 GDF15 YWHAH GPAT4 LSMEM1 DIPK2B EIF3F PI15 SLC52A3 OLIG2 EFR3A NKRF AP4B1 PER3 FUT1 DBN1 ZCCHC12 PGRMC1 HSPA2 ATP6AP2 ID1 MRPS33 DCTN2 IFRD2 FMNL2 SNX17 TMEM117 SENP7 SPTBN1 MEX3C HLA-A MED16 SAMD4B COL4A1 GADD45G KLF2 EPRS1 ANAPC11 GLT8D1 ZNF148 RALA ATF3 CCDC47 TXNDC12 SLC43A3 ACKR1 RAB11A TENT5C AUTS2 SELENOT RSAD2 SOX4 PDCD2L EIF1AX SLC1A1 RASSF10 SOWAHC TSPAN31 SLC9D1 CYC1 NIBAN2 PAM RASL11A AKT1 SAP18 H2AX PRKACA MAFB HACL2 ABCB7 DET1 NET1 SOX9 SLC23A2 EIF3I MRPS14 SOCS2 PELO HLF RHOB MATN3 CITED2 STC1 GFER JPT1 ID2 RNF8 NOS3 CSE1L SERPINA3 CLNS1A RABEP1 GADD45A DDIT4 SPARC ACVR1 GMPR2 NSMAF BBS2 CTDSPL2 IRAG1 RTCA VCAM1 LIPT1 LGALSL ZFP36L2 PCDH18 TUBB2A STUB1 ADRB2 CCNC LARP4B CLIC1 TM4SF1 CLPP TBC1D9B JUN GPD2 PREB HBEGF MGP FGD5 RGS16 CTR9 PDE9A OXCT1 BPNT2 ITPA TUBE1 SLC38A5 BUD31 BCAS2 AXIN2 ZMYM3 MDH2 CAMK1 PLK2 VDAC1 GTPBP3 ZIC3 DMAC2 LSM6 TM2D2 SGSH ACSL4 RASL11B SRSF9 RTL5 ATP5F1A LMBRD1 CUL5 BORCS6 GET1 WDR91 CFL2 MEX3B SLC35E1 ARMCX6 FZD7 FAM120A CDKN2AIP SLC39A1 HS1BP3 RAB11FIP5 ENC1 LBH ACOX3 IER3 APP HES6 POLR1D SYNPO2 RAB13 TSC22D1 EIF4A2 DNAJB4 TIGD4 PDK2 ELOVL6 KIFC3

Column: 41467_2019_8976_MOESM10_ESM.xlsx-lightcyan-Unnamed_1
Caption: performed to detect the genes with the highest intramodular connectivity (called hubgenes; Supplementary Data **7**)  Supplementary Data 7
Genes (410): AURKAIP1 MEIS1 R3HDM4 POFUT1 POLR2B RPP25L RGS14 HELQ PHF21A CEACAM4 MTIF3 CD177 PIGBOS1 TMEM143 BST1 ATG16L2 TAB1 AQP9 TRIM69 HEATR6 RNF38 SEPTIN11 ZIC2 ADAP2 PYGL SLC9A8 SLC38A12 TSC1 CST7 COX15 MAPK8 ARAP2 COTL1 POFUT3 PHC1 STIL RFC4 PAICS PRADC1 SLC25A14 ZCCHC8 ZNF608 GLMN SLC22A4 C9orf40 FFAR2 CEP350 F5 ZNF85 PSTPIP1 PEX1 DPM2 RARA ANXA3 GSTK1 MBTD1 TRAPPC1 RRS1 SVIL ADK EIF1AY VPS39 GTF3C6 MCU ZWINT OSTF1 S1PR4 POC5 ATF7 CD48 SPECC1L SELL CNN2 PTPRB RFLNB CCDC191 USB1 B4GALT5 SLC25A23 SLC25A27 USP9Y ALYREF DYNC1LI1 RCAN2 MCEMP1 DCAKD CCNE2 PCF11 ZFY PIGV SWT1 PGAP1 DPCD ELF2 MICOS10-NBL1 ZNF780A GMFG ZNF709 MMP25 H3-3A RIDA GIT2 PIGX LRWD1 NFIA SLC4A1AP DXO NOM1 ATP11A RBAK RGPD6 TRIM6 PRR14L NDUFB1 MIA2 PHF6 ZNF77 NIN CXCR1 CCDC125 EIF2AK1 SPI1 HMMR RPS4Y1 ZNF569 ODF2 MMP9 TBC1D17 TRIM34 TRIM21 CNTRL NAMPT FCSK EIF4G3 S100A12 IL1R2 POLD2 ZNF519 TNFSF10 TM4SF18 MAN1C1 BRIP1 ALDH6A1 TESC MCMDC2 SNAP47 KLF16 HP1BP3 EBLN2 ACAP1 MAX VPS54 CCZ1B GMNN UIMC1 ATP11B PADI4 LILRA5 DUSP12 MRPS17 MYL12A IL1R1 BMI1 ADD3 FBXO9 MTMR9 KATNB1 NUSAP1 PYCR2 SLAMF7 RAD52 MXRA8 ENTPD5 ZMYM6 SAT2 ANKRD28 APOBEC3A BCL6 CDK8 CBL PTX3 MEFV SUZ12 ZDHHC19 H2AC6 ARL2BP TXNRD2 ZFP69 ARID2 RMDN2 SERPINA1 TBC1D8B FBXL20 ALPK1 CHURC1 SP1 ZNF146 RAB28 HIF3A BCLAF3 GALNT4 SHC1 QNG1 JAK2 TMEM138 SNTB2 CALHM2 RFX3 ATG2B MGAM FCGR3B SLC35A5 DNAJC11 ANKRD24 GOLGA8O TSPAN5 RCAN3 ADAM19 PHACTR2 KCNMB3 UTY SRPK1 PTGER2 TRAPPC11 KDM5D ZNF772 ZFP14 ZNF107 KREMEN1 TXNL4A GALC PXK DDX3Y PRMT2 HPGD DOK1 CCDC167 SAMD9 PRKCI TRIM68 ZDHHC16 LCP1 UBE2L3 RPAP1 DALRD3 LILRA6 MCTP2 WDR76 RCCD1 FAR1 CARD6 BAZ2B FAM90A1 ZBTB33 TAF8 KLHL8 YY2 GOLGA3 VMA21 ADGRG3 BHLHE41 FBXL6 STX12 ICAM3 ANPEP MARK3 HK3 PPP1R21 ZSCAN20 IL18R1 PROK2 ZNF550 NUP37 HSPA5 POLK FBXW5 TNFRSF10C ZNF70 NFE2 CD36 GMCL1 ARHGEF19 AGL ALPL OSGEP SECTM1 TRADD GYG1 EMC2 OSCAR MTX1 NT5C3A CRNKL1 NLGN4Y BBOF1 DCTPP1 GNG2 LBHD1 DOCK11 SAYSD1 LTF KCTD18 ABCC10 POGLUT1 STK38 CYFIP2 UBXN2A TMTC1 SLC4A2 GALNS SIRT7 MAPK14 CYP4F3 CR1 NBEAL2 ZNF408 RALGAPA2 PRPSAP1 SEPTIN8 TMEM79 HEBP2 METTL25B TIGAR CREB5 NSUN7 ZNF506 ICE2 NATD1 VNN1 HEMK1 CDKN2D HP VNN2 FKBP1A GPR85 MSRB1 PPFIA3 RAB40B PLP2 FPGT RWDD1 LSM7 MSRB3 RSL24D1 TFAM ORAI1 RBL1 DYSF LPGAT1 PCIF1 ADPRS CNIH4 RNF14 GPX7 LPCAT4 NMRK1 PLEKHG1 RGS3 KLHL2 UBE2A ARG1 ICA1 RPAIN CEP192 HDGFL3 SSH3 TAF12 LEMD3 MGA EIF3J PACSIN2 MRPL24 BCAP29 RAC2 LRRC37B ZBED11 MMP8 H3-5 IFT20 PHF19 ZMYM4 ZDHHC18 ARL6IP6 SENP3 MTMR3 CRIP2 DCAF17 PIGK CNTNAP3 CSTA LRRC27 CEMIP2 ACE VSIG10L CIMIP2B FGR EPB41L5 FOXM1 PPP4C GRB10 C2CD5 MACF1 RRAS SIGLEC5 ELMO2 CBFA2T3 PIGS ATXN7L1 PASK ZNF90

Column: 41467_2019_8976_MOESM10_ESM.xlsx-bisque4-Unnamed_1
Caption: performed to detect the genes with the highest intramodular connectivity (called hubgenes; Supplementary Data **7**)  Supplementary Data 7
Genes (269): STAM LUZP1 MZT1 SHROOM4 PSMD12 METAP1 PPFIA1 ZNF428 INTS13 SIRPA ODF2L MMGT1 API5 NUDT4B DGKE SNRPB NDUFS5 MRPL20 AP1S1 LANCL1 PIWIL4 KCTD2 RCAN1 CRY1 RHNO1 MRPL40 TRAPPC2 DTX4 MED1 CSNK1G1 AKT3 TM9SF3 HCCS ARL8B SLC18A2 RBM27 RIOK2 RNPS1 SNRNP40 GOLM2 MECP2 FMR1 BLTP3B SHC3 ZSWIM3 PDZD8 PYROXD1 GGNBP2 CSNK2A3 ALG5 PSMB2 TWF1 ATP6V0A1 ZBTB39 SMARCD1 SMG7 MICB NUBP2 GTF3C4 ANKRD33B VAC14 EFCAB14 CDK7 CES2 SNTB1 CTNNAL1 IFT43 RAB21 WDCP ABTB2 RRN3 ZNF19 BAG2 TRMT61B SACS ZBED1 MRPL30 C6orf47 DUSP11 COX5A JARID2 WDR47 ZNF586 FADD DDX20 PPP1R18 SLC27A3 KCTD20 DCP1B OPA1 EEF2K MAN1A2 SMARCB1 GEMIN8 C19orf44 WAPL TACC1 SYNJ1 RNF2 BRI3BP PLAA OAS1 YPEL2 FXR2 NCAPG2 SEC24A TMEM255A ZBTB43 RPL26L1 ATF7IP2 B3GLCT KIAA0232 PPDPF HDAC2 GOLPH3L ZNF544 FBXO30 HOMEZ C17orf67 IFT52 STAG1 ATL3 GUCD1 PXDC1 TRAPPC2L NBPF10 TDP2 CAAP1 GCLC IPO9 CIBAR1 LTV1 DCSTAMP NACC2 PRKAA1 KIF27 SEC22B ATOX1 TP53I11 SEPTIN6 ZNF385A RRM2B DNAJB2 TMEM123 MOSPD2 SCRN2 PARP2 SZRD1 RBM28 THAP7 DEMA1 PRCC NUP155 UBTF KARS1 OTUD5 TLR7 CEP162 PRNP CEBPZ PRKCZ ABHD14A-ACY1 NDRG3 HNRNPC ZNF606 GMFB MCUR1 RPS6KB1 GCLM ACSL3 CEP20 LNX2 PPP3R1 MOB1A EIF2A SCRN3 PER2 FMO4 NOL11 APOOL PHF1 SNX4 TGDS ARHGAP5 PIGP COA7 CD44 GORASP2 PPIAL4G MMADHC BTBD1 CCDC186 GSKIP TMEM14C CEP78 EEIG2 UPP1 MTDH LRP5 STPG1 PSMG3 YY1 DMD CALM3 SLC27A4 ADARB1 RUMY3 IPO5 MOB3A ZNF706 UBAP1 NLE1 CLDN12 UAP1 MAGOH CSNK1G3 ZBTB4 SERPINB8 UFD1 ZNF426 RNF26 SLC7A8 NCBP1 TRAF6 ALDH4A1 PTPRK BCDIN3D HRH1 SLC1A4 TWF2 TMEM185A COX11 MRAS OARD1 KRABD5 STOML2 GPRASP3 RAP1B EFCAB7 ACBD3 ZBTB14 TFB2M HIVEP2 GOPC LY75 LRRC41 ZNF420 SLC25A16 CNOT6L LRP3 DCP1A GPR4 FUT4 TMEM216 KCTD21 FEM1A PGM2L1 SYNRG CENPO LSM2 TNKS2 THEM6 RDH14 PSMA1 IL3RA ATE1 SEPTIN3 RFK POLR2C

Column: 41467_2019_8976_MOESM10_ESM.xlsx-honeydew1-Unnamed_1
Caption: performed to detect the genes with the highest intramodular connectivity (called hubgenes; Supplementary Data **7**)  Supplementary Data 7
Genes (147): FKBP5 RIMS3 GSTM4 TBCCD1 TAGLN DCHS1 ZNF449 SFT2D2 MRTFA RPTOR SIGLEC8 ZZEF1 SLC1A5 LRRK1 DOCK8 RNASEL SPHK2 USP40 GANC MTOR CPT1A LRFN4 CAD TMPPE TNKS SLA ZNF592 ACVR1B CIAO1 INSR FMNL3 DNAJC30 CLN8 ABHD15 UBR1 CASZ1 CFAP44 IQSEC2 CCNH SPEN DIP2B PRRC2B SMAP2 BIRC6 ZBTB16 STRN4 TRIO ELAC2 TMOD2 VKORC1L1 NCKAP1L ETV6 PREX1 WDR46 ERV3-1 MYCBP2 TATDN3 SLC1A3 INPP5D DYRK2 TLR1 TRIP12 CELF2 DACT1 UBE2O CENPF SNRNP200 DISC1 JDP2 PTCD1 MYO18A ARHGDIA CHD9 NCAPD2 AMER1 UBE2G2 ELMO1 YLPM1 C8orf82 TCF20 CSF2RA DLEC1 ANAPC15 ZBTB37 GINS4 ASXL2 SCNN1D STIMATE MTCL2 SPG11 ST7 FMN1 PELI1 BMP1 BRD1 MARK2 KAT6A ZNF574 SHPK PIK3IP1 ARHGAP26 DHX33 SRGAP2C SDHAF2 PARP15 HEATR1 ESS2 ZFP64 CD302 KMT2C CRCP SSH2 BMP2K APOLD1 ARHGAP31 CHST11 ERICH1 ANKRD23 SYT15 NUMA1 SLC30A4 DCAF8 EML3 LDLRAD4 PTPN18 PTPN23 HEATR5B MATN1 RIN3 CHD6 STAT5B TNFRSF10A UBR4 FBXO4 NCK2 TTBK2 ADRA2C NUP58 TSPAN14 SLC20A1 PIEZO1 GALNT10 ALOX15B IGSF22 SPRY1 R3HDM1 CIITA

Column: 41467_2019_8976_MOESM10_ESM.xlsx-brown4-Unnamed_1
Caption: performed to detect the genes with the highest intramodular connectivity (called hubgenes; Supplementary Data **7**)  Supplementary Data 7
Genes (90): CEACAM1 BCO2 RALGPS1 PLGLB1 ZBTB20 RTL8A KMT2A P2RX7 SHTN1 EPHB6 NCOR2 CHD4 TBC1D5 BLTP1 CCND3 TTI1 NIPAL2 POGK SMIM30 INPP5E ELP6 DNA2 CLOCK CLEC19A LRRC8A FBRS CHD3 PLXNA1 AHNAK2 SELENOK TRMT44 TMT1A ABHD6 RNPEPL1 GPR35 NFYC GTF3C3 BAX SATB1 PLCL1 BAIAP2 TMEM243 BTNL9 PLA2G4C CPPED1 PFDN2 PLBD1 IGSF6 TPST1 HELB RBBP8 PBXIP1 PCCA EXOC8 P4HA1 LOC728392 JADE2 TIMM23B UBALD1 NOCT MFSD11 LAT2 ATXN3 CTTNBP2 PPIF C1R NLRP1 ZNF654 TSNARE1 DOC2A HPS1 AMDHD2 ADAMTSL2 SMCR8 SLAMF8 EXT2 KLF12 DST SCARB1 CIAPIN1 ZXDA WDR81 PLGLB2 ZRSR2 CNPY3 TRIM66 WDR89 THRA EPG5 PACS2

Column: 41467_2019_8976_MOESM10_ESM.xlsx-paleturquoise-Unnamed_1
Caption: performed to detect the genes with the highest intramodular connectivity (called hubgenes; Supplementary Data **7**)  Supplementary Data 7
Genes (121): NIT2 TIMM21 FEM1B XPNPEP1 MTERF3 F8 KCNAB2 CDC37L1 RHOF CUEDC1 PAFAH1B2 REEP5 CHST14 GGA2 MT3 PSMC6 AQR PLEKHA4 FKTN CUTC PAM16 MORC1 SSBP1 CWC27 ZNF202 EDRF1 UBXN2B SLC49A3 SRPRA METTL6 MUSTN1 TMEM18 SRSF11 SLC16A2 ACOT8 PPIL3 MBD6 PLEKHO1 IFT25 NDUFS6 COX7A2 ASTN1 TNFSF15 MICU2 CPNE5 PAK4 ALKBH2 PXMP4 EAPP UTP4 C1orf216 SLC6A12 TNF C1orf54 GNPNAT1 YIPF3 INTS9 EIF3M TMX1 RIC3 CALCR TDG SC5D SPTB SEC22C LAS1L ACO1 TUBA1C TTYH2 PLPPR2 ERG GIPC3 COL18A1 MTFR1L GOT1 P2RY6 UCHL5 HTRA1 POLR1H PSMG2 ZNF711 ZNG1B VRK2 PRR13 PILRB MECOM TRIT1 DNAJC10 DNAJC4 SMIM14 DHRS1 RRP1 NXN COX5B VPS28 SP2 EGFL7 OGG1 HAUS3 USHBP1 USP30 ETS2 CRHBP ZMAT2 LIMCH1 ROBO4 KCTD3 SPIN1 RHBDD1 PPP1R16B FDXR UXS1 CFH RCHY1 RCN2 LYRM4 RUMY4 ZNF439 PKIG ZC3H6 PRRC1

Column: 41467_2019_8976_MOESM10_ESM.xlsx-darkred-Unnamed_1
Caption: performed to detect the genes with the highest intramodular connectivity (called hubgenes; Supplementary Data **7**)  Supplementary Data 7
Genes (133): PTGDS KLF8 ZCCHC17 KCTD10 ACOT2 TMEM183A COX16 TULP3 MED14 FAM135A USO1 WBP1L OGN CLEC1A MRPL1 PDZD11 SELENOP SNX8 UBXN4 SCARA5 RPUSD3 NR2C1 CEP120 ZNF347 AK2 NBPF11 FYTTD1 HDLBP CEP95 RASL10A MAP4K5 SNRNP25 PMEPA1 SFRP2 SIAH2 TOMM6 ATP7B TMEM263 NUS1 SCFD1 PSMD7 PIGH RAPGEF2 MRPS12 CREG1 ADSS2 ANKRD13D PHLDB2 CCDC3 FBXO25 TMEM38B RNF187 ZNF329 GUCA1B TMEM70 RABL3 GJB6 GGA1 BPNT1 SMPD1 EEF1AKMT2 ZNF552 MRPS35 PFDN5 STXBP6 MPZL2 TAF9 FAT4 PSMG1 ARNT WDR45 XRCC4 SLC7A2 FBXO28 MRM2 CCL19 ZNF44 GOLT1B TP53BP1 PLPP1 LATS2 SLC25A30 GART PGAP6 CCT6A MARK4 PHYHD1 FGL1 PAXBP1 DSP PRPSAP2 IMP3 TRAF3IP3 MRPS18B NUP62CL COPB1 PCGF6 RNASE1 RIN1 SIGMAR1 IGLL5 USP34 GANAB ALDH18A1 FOXQ1 ESF1 IRF2 RANGRF URM1 MTMR12 KIZ HSD17B10 RAPGEF4 NPL SLC4A4 TRIM6-TRIM34 ZNF223 NAE1 SLC39A13 MMUT PLEKHG3 PALMD NDUFB10 RARS2 MBTPS1 DAG1 MIPEP PDXP EMC7 PSMB1 EMC9 SNX11 EEF2KMT

Column: 41467_2019_8976_MOESM10_ESM.xlsx-ivory-Unnamed_1
Caption: performed to detect the genes with the highest intramodular connectivity (called hubgenes; Supplementary Data **7**)  Supplementary Data 7
Genes (95): ACTR8 LRRK2 DAB2 TMEM39A HACD3 GIN1 STARD10 VCL PALS1 RAB2A HOPX ADH5 VTA1 ME2 RNASEH2B GTF2H2 PRAG1 IDNK BTBD6 ARL6IP1 STARD3NL VPS26C ZC3H13 EPM2A DARS2 SESTD1 RAB14 PITPNA MRPL32 ARPC5 TMEM161A GDI2 CCDC121 KLHL11 ACOT9 PAK2 LRRFIP1 TRIM36 CAB39 RILPL1 TPM3 CYB5B MTPN ERMP1 SCYL2 UVRAG PCNX4 RMC1 PGM2 YWHAB METTL9 SFT2D1 WDR48 OLFML3 SF3B6 CAPZB SNRPD3 TYW3 FAM20B MRPL44 RAE1 ITM2B ALDOC CERS2 OSBPL11 PNPO EVI2B HDDC2 LAPTM5 ACTR3 RTCB CSNK2A2 CBX3 SH3GLB1 RAD23B BOLA1 LSM4 DNMBP USP47 TMEM248 TOMM70 RTF1 SLC9A6 GNS SPTLC1 DCLRE1A AFTPH TMED10 DMAP1 NDUFB6 SMIM15 CCNG1 ATP5MJ ANAPC10 RPP38

Column: 41467_2019_8976_MOESM10_ESM.xlsx-navajowhite2-Unnamed_1
Caption: performed to detect the genes with the highest intramodular connectivity (called hubgenes; Supplementary Data **7**)  Supplementary Data 7
Genes (75): MAP7D3 SLC39A9 COG1 TMEM68 SIL1 CDC42EP3 SLC38A9 METTL4 ITSN2 ZNF383 TENM4 IRF8 TNFAIP1 PRR12 CACTIN CCPG1 TRIM45 RABL2A TIMCC LCORL TNPO3 RAB11FIP1 BAIAP2L1 COG5 RPS6KA5 TRIM52 ESRRB CENPL MGME1 ZC3H4 AHDC1 NIPA2 LYL1 DSTYK CYP20A1 ZBTB40 NOP2 MEGF9 RNF40 SLC9A1 CWF19L1 IK FOXRED2 ICE1 OBSCN CANT1 ZNHIT2 SURF6 TASOR KCNC4 HERC3 DRG1 SCMH1 PDCD7 RAB1B EXOSC9 CD1D CLDN7 ERCC6 AHNAK GAPT EHD1 HERC1 INTS1 ZNF614 IQGAP1 RIOK1 TIMM8A LETM2 MFAP3L POLG BCL2 PRR3 TAF4 MLEC

Column: 41467_2019_8976_MOESM10_ESM.xlsx-thistle2-Unnamed_1
Caption: performed to detect the genes with the highest intramodular connectivity (called hubgenes; Supplementary Data **7**)  Supplementary Data 7
Genes (78): SPPL3 PCED1A RRP12 TPTEP2-CSNK1E AKAP13 CLCN6 MRRF STK4 BZW2 WDR74 VPS37B YPEL1 DDX24 DOT1L TNFRSF12A PER1 GPR84 ZNF609 DDX39A TMEM164 LONP2 RAVER1 BDP1 USP36 PRRC2C POLR2A ANKRD11 FASTKD5 UBAP2 CEP170 RUSC1 GATB SH2B3 GK5 ZNF687 VPS18 ATOH8 AP5B1 PPAN-P2RY11 TP53INP2 NDEL1 ATXN7L3B DHX16 SESN2 ITGA5 SUV39H1 FSTL3 GRAMD1B RNF214 CCR5 COMMD4 ZDBF2 GNA15 EMC1 PCSK4 PPRC1 COMMD1 FURIN CNOT9 EOLA1 HCFC2 ERAP1 EIF4G1 EFTUD2 KEAP1 CNOT2 SLC43A2 NCAPD3 ST7L SLC33A2 TMEM115 SNRPA1 TRIB1 PDE4A GEMIN4 DERL1 GNL2 ILF3

Column: 41467_2019_8976_MOESM10_ESM.xlsx-yellow4-Unnamed_1
Caption: performed to detect the genes with the highest intramodular connectivity (called hubgenes; Supplementary Data **7**)  Supplementary Data 7
Genes (57): RBMX MIMS1 ZEB2 RPN2 ZBTB1 CRELD2 SESN1 BMP8A TMEM132A TMEM242 MON2 NDUFV1 FOXJ3 PDK3 FOXO1 PRPF38A STT3B PPIB IGF1 TMEM106A RNF139 KCTD15 CLEC9A RBM39 MPPE1 CLEC7A DNAJB11 CYBB CALR CCP110 DNAJC3 CCDC200 TOMM40L SDF2L1 MAPK1IP1L MICU3 ZNF718 HYOU1 MS4A6A ZNF514 YAF2 SLC67A1 UFM1 RSRC2 HOOK2 MANF LYRM2 SPNS3 HSP90B1 ALG13 BLOC1S6 IKBKB ITFG2 PDIA3 PDIA6 BRMS1L TATDN2

Column: 41467_2019_8976_MOESM10_ESM.xlsx-antiquewhite4-Unnamed_1
Caption: performed to detect the genes with the highest intramodular connectivity (called hubgenes; Supplementary Data **7**)  Supplementary Data 7
Genes (60): DDB2 ZBTB26 NPIPA3 ZNF554 CMBL PIN1 GALK2 LCLAT1 GLE1 MECR PSMB7 NAAA GPM6A UNC119B ANGPTL6 STX5 PTGR2 NTMT1 SOCS5 PPCDC PYM1 CCDC144A STMN3 OGFOD2 IDH2 TSLIG1 CACNB2 SIPA1L3 ZNF443 MBOAT1 RAB5IF TRAM2 MARCHF1 HMGN1 WDR83OS PAK1 WASF3 MRNIP UBR3 SLC16A5 FERRY3 CD53 MMP24OS GOLGA8B SERINC4 PARP14 PPP6C RASGRP4 R3HCC1 DBF4B POLDIP3 PM20D2 NPIPA2 HTATIP2 SLC25A40 CDKN2A DLG2 GNPAT UPF3B ZNF141

Column: 41467_2019_8976_MOESM5_ESM.xlsx-DE_CON_GM_vs_CON_WM_up-Unnamed_0
Caption: clustering of four groups clearly distinguishing microglia from GM and WM brain regions (Fig. **2**)  Supplementary Data 2
Genes (141): RFWD3 MKNK1 POLE DCAF17 ZNF26 COQ7 ZNF518B PVR GIMAP7 GNL3L VRK1 OGT STOM NEK3 MRC1 SLC15A2 HYCC2 IRAK3 TIAL1 FAM193B TNFRSF25 STAB1 AURKA AIDA RGL2 PCDH12 IFI44 CCDC57 SGMS1 LRRC8D ZNF875 CYTH4 DISP1 ZSCAN29 TRIM25 CCR1 TMEM41B FHOD1 PDLIM2 MPDU1 ABHD3 PSPC1 OSGEPL1 CD300E PABIR2 SLC7A6 HMMR TRIM27 ADAT2 RPAIN IL2RG ZNF24 ZNF211 NTAQ1 CAMK2D FAF2 TAL1 PGS1 PHETA1 DERL3 CDK5RAP3 GNL3 SKP2 STAT2 TMEM165 CLK4 STX16 INTS11 CPSF7 MEFV TSLIG3B WNT5A CHCHD7 PARP9 TNFSF10 SLC30A7 LPAR6 PPM1K CELF1 ZNF276 AFF1 SPATS2 WNT2B MTO1 ZNF225 SF3B1 ABCB4 FNBP1L GRAMD1A TLR6 ZNF655 NOC3L VAMP1 FGFR1OP2 ZNF281 PLXDC1 NCF4 PPP6R2 NOL8 GIMAP4 CLIC2 SEMA4D PRPF38B LRRFIP2 FKBP2 CD93 ITPRIPL2 VHL PDK4 WDR3 ZNF83 SLC6A6 ZNF507 NIT1 TP53INP1 RUBCNL PDHX PORCN PLCXD3 CCL2 PRKD2 ENGASE MDM4 SUPT5H ST3GAL6 TRIM22 MCTP1 CAPN15 PLEKHG5 ACAP2 SUCNR1 PKN2 BTBD10 MS4A14 POGZ ZDHHC21 CFAP74 MSL3 ANKRD22 PTAR1 TRAPPC14

Column: 41467_2019_8976_MOESM5_ESM.xlsx-DE_MS_GM_vs_CON_GM_up-Unnamed_0
Caption: clustering of four groups clearly distinguishing microglia from GM and WM brain regions (Fig. **2**)  Supplementary Data 2
Genes (60): PPP1R3C ZSCAN31 KITLG NDUFS8 ACAT1 PTPRS CD209 SPP1 SCD ICAM5 OST4 COL16A1 USP2 ADCY3 PTGDS DARS1 PKM LGALS1 SMOC1 RIN1 HPRT1 TRHDE EFEMP1 WWC1 CXCR4 DIRAS1 CLIC4 KDM3A ACKR1 FGF11 NRARP NEU4 FCRL5 TUBB6 SLC47A1 COL1A1 GPI ANKRD37 STC2 GPNMB TPI1 COX8A TGIF1 KCNN3 PEAR1 PCK1 UQCR10 SDC2 HOXA1 NSA2 NRCAM CLIC6 MT1G UBE2V1 ARID5B SLC6A8 RPL19 HHATL PLEKHA7 DSP

Column: 41467_2019_8976_MOESM5_ESM.xlsx-DE_MS_GM_vs_MS_WM_up-Unnamed_0
Caption: clustering of four groups clearly distinguishing microglia from GM and WM brain regions (Fig. **2**)  Supplementary Data 2
Genes (160): GSDMD SLC12A9 BLOC1S3 MYO7A ZNF507 CDK5RAP3 SKIC2 CLK2 SMPD3 ST8SIA4 LIME1 ATP5IF1 JAML PLCB2 CPSF7 CD14 ORMDL1 ARHGAP9 MLXIPL NPIPB5 RASA4 ASNS CPLX2 MRC1 PHF10 RAP1GAP2 CYTH4 MXD4 ATAT1 TRMT2A DDX56 ZDHHC21 STAT2 PPIB CENPT MS4A14 SEMA4B TRIM27 TRIM5 CNPY4 HRNR NDUFV3 TMEM63C MTO1 VMP1 RAB24 TP53INP1 NFE2 CHCHD7 GOLGA3 TOR2A TMC6 CCL2 GJB6 YIF1B IRF5 CAPN15 FBH1 SEC11C ZNF24 PNPT1 PTGDS THAP6 ARHGAP4 SUCNR1 LIMA1 ZNF7 LCN2 PLEKHG5 FCN1 TTC13 RBM6 MT2A SKP2 ARFGAP1 TAF1C PKN2 BIN2 ARID3B ZNF607 CREBZF ENGASE DENND4B NOL8 ZNF655 LPAR6 UBA7 MATCAP1 PDIA4 SLC25A37 RASA2 GGT7 STX16 MIGA2 CRELD1 SLC12A7 FHOD1 FAM193B UBE2V1 NDST2 RUBCNL MTHFSD UNC13D NDUFV2 ZNF558 CELF1 INTS11 DISP1 RGL2 NCF4 PLXDC1 FKBP2 TLR6 MAF GIMAP7 TBC1D7 ATP13A1 RGL1 MAFG SH3BP2 CISH CDK5RAP1 SPATA6 VPS16 LILRA5 IRF9 ZNF764 NTAQ1 SLC7A6 MKNK1 S100A9 TNFRSF25 SLC25A19 SCO2 ZNF83 PPP6R2 ZNF710 SAP25 FOLR2 SP140L UPF3A STAB1 CD93 AGAP6 MYD88 TNFSF10 ANKS3 S100A12 PAQR7 UPK3BL1 KAT2A CCDC88B CFAP74 RUBCN IFITM3 LUC7L3 ACADVL SSR4 TET3 RNF19A

Column: 41467_2019_8976_MOESM5_ESM.xlsx-DE_MS_WM_vs_CON_WM_up-Unnamed_0
Caption: clustering of four groups clearly distinguishing microglia from GM and WM brain regions (Fig. **2**)  Supplementary Data 2
Genes (16): MYOZ1 LPL BCAR3 RAB3GAP1 PPARG EEPD1 CHI3L1 ABCC3 RHOA MAMLD1 ARHGAP10 STARD7 NAP1L1 JCHAIN UBR7 YIPF5

Column: 41467_2019_8976_MOESM5_ESM.xlsx-DE__CON_GM_vs_CON_WM_down-Unnamed_0
Caption: clustering of four groups clearly distinguishing microglia from GM and WM brain regions (Fig. **2**)  Supplementary Data 2
Genes (552): SLIT2 INTS6 CTSD NOP53 PHLPP1 MYRF SH3BGRL RIPOR3 CTNNA1 TULP2 SH3BP4 CCL4 RPL21 ICAM5 PRPS2 RPL6 RPSA2 CARNS1 IFT88 FRMPD2 RPL19 RPL37A TAF10 GPNMB GPD2 DVL2 ARID5B TSPAN4 RPL18 DEK RPL12 RPL29 PLOD2 GALE GAB2 DCP1B ZNF331 TSPAN6 BHLHE40 EPB41L2 TANC2 HHATL S100A1 TSC22D2 DUSP10 ABHD12 CEBPA IPO7 NFIL3 ODAD1 WDR1 VEGFB KCNJ5 DBNDD2 UXT BCL7A PPT1 USP2 HGF RPS3 PTGER4 TMEM52B ANXA4 GFAP SDC2 PCDH9 NEDD9 RPLP0 LRBA ALDH9A1 CLIC6 IQGAP2 TRHDE PHLDA1 RPL8 KNDC1 GPR183 FEZ1 RPL17 RPL24 SLC25A6 NDUFB11 RPS19 AP2M1 CORO2B EIF4B CHRNA1 PZP SORBS1 CLIC4 ATP1A1 SLC15A3 DUSP2 HEXB WIPF3 PGLS WWC1 RPL3 ARC MLF1 MLPH LYRM9 FADS2 PEPD ARRDC3 RAPGEF5 HIF1A PKM GPX4 PLPP3 XPR1 GPR37 KIF1A MZT2B ZBBX ZMYND15 FAM53B HAVCR2 TUBA1B VWA3B USP35 RPL4 DPYD CARMIL1 JUND GSTM1 IL5RA MBP CFAP43 BRCC3 DOCK3 RAB20 TRIM47 NCAM1 AKR1B1 ROR2 MAOB ALDH1A2 PDE8A GAS2L1 DPYSL3 ACSM5 ACO2 CLDN11 ASAH1 WARS1 UAP1L1 GPRC5B RASA3 RPS2 ANKRD37 NSA2 MOG TUBB4A AHCY RPS14 RPL10 PANK4 NPM3 ZNF703 NFKBIA RPS8 TIPARP YWHAZ ALDH5A1 DNAJC6 C17orf58 BTBD2 RAB5C STX4 GMPR FN1 DDB1 BZW1 TAMALIN RPS11 KANSL1 SLC7A5 RPS12 TTYH1 TONSL GPX1 ALCAM ARL5A RPS13 DNAH3 DOP1B RPSA SHF MYH10 NUPR1 RGS13 PAPSS2 PUDP GASK1A MAPRE1 SPIRE1 GAMT RPL10A PCDH10 RAPGEF1 MROH7 EGR3 LDHB NRCAM COL1A1 LILRA4 IGF1R KLF5 ZNF559-ZNF177 CDH11 IMPDH2 RPS6 RAB4A CADM3 SHOX2 PTPRG RIN1 PITPNM3 INHBA ZC3H12A ACKR1 GABRG1 SYK TAX1BP3 PABPC1 TMBIM6 TLN1 RPL35 PRR5L SEC11A SNCA FTL PDGFB NTRK2 RPL7A ZNF165 PACS1 SORL1 RPS7 RWDD2A TPPP3 PRKAA2 DNAAF3 HLA-DOA EIF3L MT1G DPP6 DNAH5 ANXA7 CADM1 CCL3 PLAUR RPL15 NAXE AGA ANP32E RGS1 MAPK8IP1 USF2 ATF3 STC2 TIMP2 EEF1A1 TF DYNC2H1 CMTM3 FSBP HSF1 HYDIN ETF1 IFITM10 PABPC4 PCK2 SERPINA3 TSKU CRTAP SLC3A2 TOP2B TNFAIP3 CAPG PTGS2 EBP POLR1A CPNE8 GPC4 MID1IP1 CLXN RAB3GAP1 VPS35 RNASEH2A ADCY3 KLF6 CTTN CAPNS1 FAM135B ECHS1 COBL MAFF MITF RNF122 RALBP1 PTMA TUBB2B NBDY WDFY4 CERS4 CLIP3 RPS16 BTG3 C5AR1 POU5F1 JUNB GRIK5 ARNT2 DNAH9 ARL5B IGLON5 STX11 MRPL21 GABARAPL1 NEU4 ATP1B1 IRS2 RNF130 MAMLD1 DARS1 FTH1 CNTN2 H3-3B PCK1 PSD ITPKB ALDH1A1 HES1 HLA-DRA DNAAF1 INSIG1 GPI RPL13A EEF2 C12orf57 CIART IL1A TPT1 LDHA TOMM20 FKBP8 MCUB LGALS1 APLP1 NBEAL1 MPDZ SLC47A1 ANGPTL4 MAN1A1 NWD1 KLF4 COMMD6 EFEMP1 FOXO3 PHGDH CCDC170 HMGCS1 SPP1 ABCA2 EIF3CL C17orf107 RPS10 CD83 ETV3 NR4A2 QDPR PPP1R15A PLXNB3 APPL1 TEX2 MYO1E DDX10 TMEM169 OLR1 SQSTM1 MICOS13 CITED4 RPL18A EEF1G APOC1 DNAH7 GSN ABL2 KDM3A FAH CXCL8 VIM RACK1 FAM216B CRYAB KCNQ1 PPP1R26 GSTT1 HSPA8 TPI1 APOE RASGEF1B CD9 GNA13 JMY MOBP PTPRZ1 HPRT1 ABHD2 SH3KBP1 SLC2A9 RASD2 SGK1 KCNJ16 SCD NDUFA13 FOSL2 CNTNAP3 DIRAS1 DTNA MGST1 RPS5 MSX1 TNFSF12 IL23A RPL7 TMBIM1 ACOT11 PLEKHG2 ENPP4 BCL2L13 FCMR MSR1 SCIN H2AC25 DNAH2 SMG9 RFX2 CNP NFKBID EDIL3 GNG12 XTBD1 GARIN4 MYO10 APBA2 NAF1 DNAH11 SHMT2 GJA1 ZFAND5 PTP4A2 SPAG17 NAP1L1 SOX2 APRT KDM6B GLMP RPL13 NR4A1 NBEA ULBP1 LONRF3 KLF10 CXCL16 ENOPH1 CREBL2 CTSB EIF3C KTN1 ACY1 RPL32 SMARCA5 CFAP263 PNMA1 ABITRAM MINK1 NRARP LDLRAD3 ANKHD1-EIF4EBP3 DDI2 SRARP SND1 IQCN FNIP2 ARL4C IFRD1 ALKBH5 ELL2 PTPRS SLC47A2 HADHA AGPS SOD2 CSRNP1 CXCR4 PLP1 LRIG3 MAP1A RBM14-RBM4 RPS9 RHOA VAT1 KITLG MAG GPM6B OLIG2 SMOC1 TNFRSF13C FKBP7 KCTD13 RNF217 VEGFA AHCTF1 NEMP2 BRD2 PADI2 SYAP1 TLCD2 RPL14 MXI1 GNAI2 MATN2 PHB2 TGIF1 RSL1D1 GPR161 MYH14 CRB1 KCNN3 VPS41 ODC1 COL16A1 ABHD14A-ACY1 TAGAP PRDM1 GSTP1 ITGA3 NCR3LG1 PDE4B GNAS H1-3 SIK1 SREBF2 GSDME FAU CFAP90 SEMA5A NDUFS8 NFKBIZ

Column: 41467_2019_8976_MOESM5_ESM.xlsx-DE_MS_GM_vs_CON_GM_down-Unnamed_0
Caption: clustering of four groups clearly distinguishing microglia from GM and WM brain regions (Fig. **2**)  Supplementary Data 2
Genes (39): ABHD14A-ACY1 FBXO2 RBM15B RGS9 TM7SF2 HYDIN ZNF471 ZNF704 TSPAN6 ABCB4 ESR1 DNAH9 RADX HMMR CFAP126 RUMY4 CHRNA1 USP43 FAM227A KCNJ16 GALNT2 CHST6 PTX3 ANLN PPP1R36 MRC1 MYH14 CTNNAL1 SLC47A2 PYGM CCDC78 CAVIN2 PGS1 PPL ZNF281 AIMP2 WDR3 FRMPD2 FAIM2

Column: 41467_2019_8976_MOESM5_ESM.xlsx-DE_MS_GM_vs_MS_WM_down-Unnamed_0
Caption: clustering of four groups clearly distinguishing microglia from GM and WM brain regions (Fig. **2**)  Supplementary Data 2
Genes (374): DDI2 MGST1 ZDHHC2 APOE ARL8B RSPH1 MAN2A1 EEF1A1 PABPC4 RAB3GAP2 DNASE2 AMER2 EIF3E NUPR1 MAFF LRRC75A RFX2 ABITRAM YWHAZ BYSL MSR1 PHLDA1 HGF IQGAP2 H2AC25 GM2A TF EPB41L2 WNK1 IL1B MAMLD1 PPP1R3F PGM5 CAVIN2 ZNF471 CNTN2 IL5RA KTN1 ARL5B GNB1 PPP2R5D EEF2 FKBP7 PPL LRRC1 MTDH SEC23B HSPB8 SHF EPHA2 CHRNA1 PRKCE JUND TRAPPC9 CERCAM NFIL3 CRTAP MYO10 RPLP0 ETF1 MOG ALCAM ATP6V1E1 MOBP STAT5A SLC27A4 PRPF6 SOX2 SDCBP SAXO6 C12orf57 MAP4 DHX8 GLMP PLP1 DNAH2 ANO10 VPS35 SAMD1 CORO2B ALDH1A2 NRAS HIKESHI CTSD NOSTRIN RNF130 RPL3 HNRNPUL1 GABRG1 GEM CTDNEP1 SSPN DNAH9 CD37 PSPH BHLHE40 PGM2L1 ANGPT2 TSPAN6 WDFY4 GPNMB AKR1B1 IL23A DEK ARL5A PPP1R36 EMC10 USP43 IFRD1 SHC2 TIMP2 EIF2D RBM15B NBPF12 KCNJ16 MAG SLC15A3 RGS9 CDKN1C SHOX2 GNA13 CSDE1 POU5F1 DVL2 QPCT RPL10 DHRS13 RRAGD IL1A GSDME BCL7A RPL4 JAK1 GFAP VMA22 DNAAF1 RAB31 HADHA GNAI2 PABPC1 A4GALT AP2M1 CD68 CFAP91 SNX12 CHST6 CXCL16 MYRF PLCD1 PLOD2 ATP1A1 CD83 LPL TWSG1 LILRA4 DPY19L1 RPS2 ZNF813 ZNF581 KPNA3 ALDH1A1 MRAS NEDD9 RPS14 HHATL RAB3GAP1 MATN3 MAP1A NFKBIB TMEM52B SERPINE1 PRKAA2 SLC25A6 EIF4B WWC1 HSD17B14 RPL18A HOXA5 NCAM1 HEXB SLC35B2 DNAAF3 PSAP MROH7 PPT1 CCDC28A SEC11A LRRCC1 ZNF385A BLTP3B STRAP ARHGEF12 MSN EIF3A GPM6B RASD2 HES1 AHCTF1 IGF1R TAGAP CCL3 NOP53 ANXA11 TRIM2 EEF1G AGBL2 UBL3 GSTT1 CCNI FOXO3B MMP2 SLC3A2 WASF2 CRB1 PPFIA1 LDLRAD3 TMBIM1 ACHE NWD1 MLF1 APOC1 MSLN MAPRE1 TCAF1 HLA-DOA SORL1 ZBTB10 TMBIM6 RAP2B CLIP3 KIF1B VWA3B MBP FAIM2 NFKBIZ CNP ZFAND5 DNAH12 SHMT2 USP9X VIM UQCRC2 FBXO2 TIPARP PRCP FEZ1 FAM13B ITGB1 CDV3 KDM6B APOOL FRMPD2 KLHL15 RAB7A ARV1 MYOF HSPA8 FNIP2 PTPRG FAM227A SLC47A2 HAVCR2 APLP1 RGS13 MITF TNFSF12 NAP1L1 ZNF34 HYDIN SPINT1 KNDC1 DNAH3 C17orf67 RBM14-RBM4 TAF5L MAP4K3 CAPG RPL15 DPP6 ANXA7 TEX2 DOP1B IPO7 TOP2B USF2 CFI C4A EIF3L GAB2 BRD4 PINX1 DNAH7 MAPK15 GNG12 CTNNAL1 WDR1 MTSS2 ROR2 FUCA2 RPL13A KLF6 MYH14 DNAH5 PZP ZMYND10 DNAJC6 TNFRSF11B PADI2 PPP1R15A FOXA1 BZW1 VAT1 MLPH CEBPA ZBBX IFT88 ABHD8 FKBP8 MYADM TRHDE NFKBIA HSP90AB1 CADM1 SRP72 PLXNB3 DOCK3 CHP1 CFAP126 RPL12 CDKN2B SYK NPY1R RPSA2 LRBA TRMT1L ABHD14A-ACY1 SERPINA3 AZIN1 STRBP MFGE8 TNFAIP3 RHOA TRIQK DUSP10 VEGFB UBL7 GAS7 RADX CFAP90 ASAH1 CARNS1 WDR35 ETV3 RWDD2A SNX29 FAM135B RALBP1 GCLC CHRNA7 ABHD2 SLC44A1 UBTD1 RTN4 ZEB1 WHRN BTBD1 CADM4 SPIRE1 ASTL BPTF SLIT2 SRARP OLR1 EIF1B

Column: 41467_2019_8976_MOESM5_ESM.xlsx-DE_MS_WM_vsCON_WM_down-Unnamed_0
Caption: clustering of four groups clearly distinguishing microglia from GM and WM brain regions (Fig. **2**)  Supplementary Data 2
Genes (49): MRC1 FCAR SLCO2B1 STING1 NHLRC3 RAB38 ARHGAP9 RASAL3 SLC35E2B S100A12 CABP4 MBLAC2 SLC12A9 MTG1 FCGBP FCN1 ARGLU1 ADGRG1 ARHGAP30 PLCB2 CD300A SIPA1L3 PPP6R2 VSIG4 CSF1R SPATA6 UBA7 GJB6 NLRP6 PTPN18 FAM177B CPLX2 STAB1 XRCC3 LCN2 CORO6 LILRA5 RHBDF2 PLB1 PHETA2 IGSF21 GHRL LPCAT4 TMEM179B ABCA2 PDCD1LG2 KCTD13 SMO GPR146
